Paper: PMC11263748
Gene lists read by software from the paper's tables and supplementary files (Rummagene). Names were converted to human gene symbols, whatever the organism studied; row order is not kept.

Column: main.nxml-Table_1-Protein
Genes (17): GZF1 ZNF692 TP63 ZNF276 ZNF827 ZFP91 WIZ SALL4 MEIS2 GLUL PATZ1 DTWD1 RAB28 ESCO2 TBX5 ZBTB39 GSPT1

Column: main.nxml-Table_2-Group
Genes (13): ZNF276 DTWD1 RAB28 ZNF692 ZFP91 ESCO2 WIZ TBX5 ZNF827 TP63 ZBTB39 PATZ1 GLUL

Column: mmc1.xlsx-Table_S4-Table_S4_Immunoaffinity_loading_and_enrichment_assessment_A_Column_loading_test_with_selected_targets_B_Enrichment_assessment_IA_immunoaffinity_enriched_TO_non-enriched
Genes (11): CRBN PARK7 ZBTB16 TBX5 IKZF3 IKZF1 GAPDH SALL4 TP63 IKZF2 IKZF4
